Paper: PMC4895974
Source: Rummagene, which extracts columns of genes from supplementary tables. Genes are given as human symbols even where the study used another organism, and not in the table's order.

Column: 12864_2016_2746_MOESM2_ESM.xls-ST4-DE_genes-Additional_file_2_Table_S2_List_of_Differentially_Expressed_Genes_RNA-seq
Genes (208): A2M, ABCC12, ABCG2, ACTL6B, ACVRL1, ADAM28, ADAMTS3, ADGRG6, AEBP1, AHCYL1, AIF1, ALDH1A3, ALPL, AMIGO2, ANGPTL4, ANK1, ANO3, ANOS1, APOC1, AQP1, AQP9, ARHGDIB, ATN1, ATP8B4, AUTS2, B3GNT5, BAG6, BRD4, BRSK2, C1QA, C1QB, C1QC, C2orf80, C3, CALB1, CAMK4, CBLN4, CCDC144A, CCN3, CCR1, CD53, CD83, CD84, CD86, CDH8, CDHR3, CHGA, COL24A1, CPED1, CRH, CSF1R, CTIF, CTSS, CUX1, CX3CR1, CYBB, DCN, DKK2, DLEU7, DOCK8, DOT1L, DZIP1L, ECM1, EPB41, ESRRG, ETV5, EXPH5, FGL2, FKBP5, FOLR2, FSTL4, FYB1, FZR1, GAL3ST4, GFAP, GIMAP4, GLRA3, GPR183, GPR34, GRIK1, GRIN3A, HAPLN1, HCN2, HCRTR1, HLA-DMB, HLA-DRA, HNRNPUL2, HPGDS, HS3ST2, ID4, IGDCC4, IGF1, IGSF6, IL18, INPP5D, IQCJ, IRF8, ITGAM, ITGB4, ITIH5, ITPKA, ITPKB, JCAD, KANK4, KCNAB3, KCNC1, KCNV1, KCTD12, KLC2, KLHL14, LAPTM5, LHFPL2, LPAR6, LY86, LYVE1, MAB21L2, MMD, MPEG1, MROH1, MS4A7, MYBPC1, MYO9B, NAV2, NCKAP1L, NETO2, NFIC, NPIPA1, NPIPB4, NR1D1, NR4A3, NRG4, OLFM3, OLFML3, OR2L13, OTOGL, P2RY12, P2RY13, PALMD, PCNT, PCP4L1, PDE4A, PDE7B, PDGFRA, PKD2L1, PLD4, PLEK, PLEKHD1, PPARGC1A, PPP1R1B, PPP4R4, PTAFR, PTGER3, PTPN14, PTPRB, PTPRC, PTPRT, PWWP3B, RAPGEF4, RET, RFX4, RGMA, RGS1, RGS10, RHBDL3, RNASE6, ROBO4, ROS1, RPS28, SAFB2, SDC4, SELPLG, SEMA3A, SIDT1, SLC24A4, SLC40A1, SLCO2B1, SOWAHA, SPARC, SSBP3, STAC2, STARD4, STUM, SYK, SYT2, TAC3, TCF7L2, TGFBR2, TLR1, TLR10, TLR6, TLR7, TM6SF1, TMEM119, TMEM200A, TMSB10, TNC, TNS1, TRABD2A, TREM2, TSPAN9, TTC39C, TYROBP, VAMP1, VAV3, VWF, WDFY4, ZBTB7C, ZDHHC23

Column: 12864_2016_2746_MOESM2_ESM.xls-ST4-DE_genes-Unnamed_1
Genes (214): A2M, ABCC12, ABCG2, ACTL6B, ACVRL1, ADAM28, ADAMTS3, ADGRG6, AEBP1, AHCYL1, AIF1, ALDH1A3, ALPL, AMIGO2, ANGPTL4, ANK1, ANO3, ANOS1, APOC1, AQP1, AQP9, ARHGDIB, ATN1, ATP8B4, AUTS2, B3GNT5, BAG6, BRD4, BRSK2, C1QA, C1QB, C1QC, C2orf80, C3, CALB1, CAMK4, CBLN4, CCDC144A, CCR1, CD53, CD83, CD84, CD86, CDH8, CDHR3, CHGA, COL24A1, CPED1, CRH, CSF1R, CTIF, CTSS, CUX1, CX3CR1, CYBB, DCN, DKK2, DLEU7, DOCK8, DOT1L, DZIP1L, ECM1, EPB41, ESRRG, ETV5, EXPH5, FGL2, FKBP5, FOLR2, FSTL4, FYB1, FZR1, GAL3ST4, GFAP, GIMAP4, GLRA3, GPR183, GPR34, GRIK1, GRIN3A, HAPLN1, HCN2, HCRTR1, HLA-DMB, HLA-DRA, HNRNPUL2, HPGDS, HS3ST2, ID4, IGDCC4, IGF1, IGSF6, IL18, INPP5D, IQCJ, IRF8, ITGAM, ITGB4, ITIH5, ITPKA, ITPKB, JCAD, KANK4, KCNA3, KCNAB3, KCNC1, KCNV1, KCTD12, KLC2, KLHL14, KMT2B, LAPTM5, LHFPL2, LPAR6, LY86, LYVE1, MAB21L2, MMD, MPEG1, MROH1, MS4A7, MYBPC1, MYO9B, NAV2, NBPF12, NCKAP1L, NETO2, NFIC, NPIPB3, NR1D1, NR4A3, NRG4, OLFM3, OLFML3, OR2L13, OR2L8, OTOGL, P2RY12, P2RY13, PALMD, PCDH20, PCNT, PCP4L1, PDE10A, PDE4A, PDE7B, PDGFRA, PKD2L1, PLD4, PLEK, PLEKHD1, PPARGC1A, PPP1R1B, PPP4R4, PTAFR, PTGER3, PTPN14, PTPRB, PTPRC, PTPRT, PWWP3B, RAPGEF4, RASSF5, RET, RFX4, RGMA, RGS1, RGS10, RHBDL3, RNASE6, ROBO4, ROS1, RPS28, SAFB2, SDC4, SDIM1, SELPLG, SEMA3A, SIDT1, SLC24A4, SLC40A1, SLCO2B1, SOWAHA, SPARC, SSBP3, STAC2, STARD4, STUM, SYK, SYT2, TAC3, TCF7L2, TGFBR2, TLR1, TLR10, TLR6, TLR7, TM6SF1, TMEM119, TMEM200A, TMSB10, TNC, TNS1, TRABD2A, TREM2, TSPAN9, TTC39C, TYROBP, VAMP1, VAV3, VWF, WDFY4, ZBTB7C, ZDHHC23

Column: 12864_2016_Article_2746.nxml--Gene_Symbol
Caption: or repressed by MECP2 in mouse, and passing the detection threshold in our data, **1**  Genes differentially expressed in mouse and human Rett syndrome brainMecp2 null/WTC1QACTSSC1QCC1QBB3GNT5NR4A3GLRA3AUTS2FSTL4ESRRGCD83VAV3FKBP5
Genes (13): AUTS2, B3GNT5, C1QA, C1QB, C1QC, CD83, CTSS, ESRRG, FKBP5, FSTL4, GLRA3, NR4A3, VAV3
